Source: Rummagene, which extracts columns of genes from supplementary tables. Genes are given as human symbols even where the study used another organism, and not in the table's order.

Genes (253): DNAJC18, ACCS, TPSG1, TFF1, CDON, SLC27A1, ITGA10, PIK3R1, CFAP70, COL7A1, CALCOCO1, NR4A1, CASD1, TMEM121B, MAPK15, RAB31, NEIL1, LRP4, SEMA6C, TMEM229B, NR4A2, RAB30, TTLL3, ERVW-1, NPHP3, BMF, DOC2A, SERPINA10, ZNF559-ZNF177, BICDL2, VEGFA, DQX1, PPFIA4, GALNT5, EPB41L3, CATSPERB, IRF2BP2, TCP11L2, NKAIN1, FBXL8, FGD5, MYO15B, NEXMIF, IRS2, PCSK4, LUC7L2, ZBTB7C, SEC14L2, ANKRD61, LPAR6, AREG, ZBTB16, GOLGA8A, CHST1, TUBB3, TM4SF18, STMND1, PDLIM3, SRPK3, LRRN3, CIDEB, SLC16A8, ADAM8, RADIL, PPP1R3C, IER5L, RUNDC3A, ANKRD37, SRARP, SPAG4, NBPF8, STXBP5L, ANGPTL4, EREG, IRS1, RANBP3L, ATP8A1, SELENBP1, ARID5A, ABCC12, LRRC31, MST1, TNFSF10, DUSP5, RPS6KA5, CALCR, PNPLA7, ARHGAP15, CAMK2N1, DEPTOR, SLC25A53, KRT15, TIPARP, C2orf72, PWP2, EML6, DACH1, NXPH3, FAM110C, CATSPER2, AIFM3, KCNE4, HSF4, TNFRSF25, ZNF396, PPP1R3B, NR5A2, MAP3K12, TSNARE1, MAFF, KMO, DGKD, PTGER4, RBM11, MAGED2, SAMD11, BNIPL, SEMA6B, ITGB6, WIPI1, TNFRSF11A, ANKS1B, TM4SF1, ZNF799, ACTR3C, EBLN2, SASH1, RHOBTB1, FSIP1, ZNF558, TMEM154, CCNG2, FIBCD1, FAM227A, RAB37, CITED1, TPK1, ING4, ANO9, DHRS2, KIF12, MFSD2A, PLXND1, SERPINI1, CGNL1, CCNDBP1, HMGCS2, FOSB, MC1R, ITPR1, ENHO, PLA2G6, ANTXR2, ANKRA2, AZGP1, CCDC183, STAT5A, BHLHE40, LDLRAD4, ABCA1, HBP1, MAN2C1, CECR2, ABCC3, NPIPB15, RDH16, SRMS, SIX1, SLC7A6OS, SPRY4, LRRC75B, PIK3IP1, RNF152, FOS, PCMTD1, ABCA5, SSTR2, AQP3, S100P, RSRP1, CCDC85A, KLHL24, ADAMTS15, GREP1, GGT5, ID2, MYO15A, PIP, CXCR4, BCL6, ARMCX1, RND1, TSC22D1, MYLK4, SEC31B, PLEKHD1, TC2N, DISP3, SULT1A4, ABCA12, SCART1, HPX, AR, LFNG, SGK3, NOXA1, HNRNPU, ENTPD8, TTC14, YPEL2, SPTBN5, ABCG1, PGGHG, DUSP6, PAQR6, NFATC4, ATG16L2, POLR2J2, THRSP, DUSP10, SERHL2, SMARCD3, CHRD, RTEL1, ABCC11, TMEM8B, AVIL, PLIN5, RABL2A, RET, PRR15, ZBTB20, HES1, CYP4F8, STMN3, KCNJ11, PISD, DDIT4, GOLGA8B, SLC16A3, NEK10, ADAMTS4, PDE3B, DOK7, LCA5, SPSB1, TAGLN, SLC4A8, FBXO15, MXI1, EGR1, EGR3, PLXDC2
Column: 41598_2020_68141_MOESM6_ESM.xlsx-up-Supplementary_Table_S5
Caption: RNA genes in the two culture conditions (Fig. 5b, Supplementary Fig. S9a, Supplementary Tables S2–**S5**)  Supplementary Table S5

Genes (235): LAMB1, CRIM1, LATS2, MYL9, PTPN14, ALDH3B1, ZNF850, CDC42EP3, RASSF5, LRRN1, HSD17B1, KCNF1, SEMA7A, MYO1B, NRCAM, ACKR2, DNAJB5, ANXA3, TSLIG3A, PCP4, TCOF1, USP2, PSAT1, TCF7L1, FAT1, UPK3B, DIAPH3, EFNA5, ANXA1, CDK6, FXYD5, LRRC42, ID3, RASL11A, PCDH9, EGLN3, NOB1, SNX8, RADX, POLR1G, KIF5C, LHFPL6, CKAP2L, UXS1, GYG2, TENM3, APOBEC3B, METRNL, TGFBR3, MOB3B, CLSPN, FJX1, GLIS2, PLXNA1, SULF1, DAB2, RAB19, SKA3, CLCN4, DHCR24, KCNH7, TEAD1, TIMM8A, FREM2, EPB41L4A, TNS3, FAM20C, XKR7, RUMY2, H2AX, GRAMD2A, NTN4, NPR3, SLC35C1, SYDE2, ACOT7, DCDC2, TCF4, CFL2, SLC25A48, TRAM2, OLR1, HIRIP3, FGFR2, SAMD4A, UBL3, SGCB, SYNPO, WWC1, KIFC3, JPH1, MAP2, NDC1, NT5DC2, HMCN1, LGI2, L3MBTL3, JDP2, HOXB7, LIPH, FOLR1, IVL, CBLN2, ERVMER34-1, PPARGC1A, FRMD3, PPARGC1B, COL12A1, PRSS12, ADPRH, SYBU, DIO1, TEAD4, C1QTNF6, TNFSF15, GMDS, MB21D2, FERMT1, UNC13D, TNNI1, UTP4, RUSC2, MAPRE2, BFSP1, PTGER3, TMEM238, PSG9, INO80C, HNRNPAB, ACTA2, SHF, IFT25, EFNB2, SLC6A14, SPRY2, GOLGA7B, IL1R1, ASAP1, AJUBA, KCNK5, FMOD, L1CAM, CCN1, S100A10, HLF, DENND2B, TGFB2, RASL11B, ARL4D, PLEKHM1, PKP2, CCDC80, DSCAML1, NEDD9, PPAN-P2RY11, MAP3K14, ZNF618, VEPH1, KLHDC7A, MTFR2, FLNA, GBP1, OTOR, TMEM139, KIRREL1, EFEMP1, ZNF684, HEG1, IGSF5, EPB41L2, GLDC, FOXM1, CIT, DSTN, MYBL2, RCAN1, HSPB8, ABLIM3, KHK, CITED4, IGDCC3, TNS1, FLII, ACSS1, CD24, CAVIN1, MTHFD1L, UBASH3B, EHD1, XAGE2, FBXL18, CCDC86, NCKAP5L, PLK1, ID1, STK32B, AMOTL2, KRT80, ZFP36L2, PLCE1, SLC43A3, ATF5, AOPEP, LYPD6B, VTCN1, TRIM29, ACTB, PLEKHG4B, TNFRSF12A, PRAF2, DLX3, AMOTL1, DAPK2, CACNG4, SPTSSB, LYPD6, SCIN, NOLC1, NRM, HCFC1R1, SLC7A6, TGM1, EIF2S3B, NCAPD2, TYMS, RASL10B, FAT2, RND3, PCDH7, PDS5B, MAP6D1, FAM107B, STC2, EGFR, PREX1
Column: 41598_2020_68141_MOESM6_ESM.xlsx-down-Supplementary_Table_S5
Caption: RNA genes in the two culture conditions (Fig. 5b, Supplementary Fig. S9a, Supplementary Tables S2–**S5**)  Supplementary Table S5

Genes (1105): PYM1, LRRC75B, ATG16L2, DHX9, DSCC1, MSH6, SEPTIN10, APBB2, CNTNAP2, SQLE, TNS3, RTN4, MGP, EIF4EBP2, ABAT, PRDX5, PIGS, CNOT1, CORO1C, NCS1, EML4, MRTO4, MICALL2, CADM1, RAB8A, SMAD7, PRELID1, MDM2, KRT8, PTPRJ, LMNB2, SMPDL3A, NFATC4, NAGA, SMC2, SHC3, ADCY3, CALM1, MTX3, CLOCK, ODC1, PBX3, TEP1, CKAP5, BUB1B, DUSP2, SOAT1, NEMP1, AGAP6, GNAI1, TUBA1C, CDH13, ZCCHC24, KCNQ5, MEX3A, CAPZA1, SFN, TPM3, SNRPD1, CDC20, GINS1, PEG10, COX5A, HSPA4L, MELK, RNPC3, CCNL2, SCNN1A, WDR97, NEIL3, PAK1, PTGES2, RPAP3, MUC20, HSPA4, KRT15, PCDHA4, CATSPER2, PA2G4, SCML2, AGBL5, PLP2, DCP2, SSX2IP, PGLYRP2, KCNMB3, ARPP19, SMIM15, NPIPB4, LARS2, NCBP1, HMGB2, PRXL2B, ZNF175, MTERF4, ABCC5, NAA25, TUB, ZNF81, PALLD, ENAH, CHKB, GFUS, BTG3, PDLIM5, ST3GAL5, RSKR, NIPSNAP1, RALY, PRR13, MT2A, LEO1, TMEM132E, CTBP2, AGO3, DCUN1D4, INSIG1, LGALS3BP, TMEM212, PSMD3, TNC, RORC, MAP3K14, ABCC3, CDCA5, H2AZ2, MAMDC4, TFRC, GARIN1A, UBFD1, SULT1A1, VKORC1, SND1, ATXN7L3B, BCLAF1, TNFRSF25, STC1, ZBTB42, NCAPH, VAT1, ZC3H11D, DCBLD2, RRP1B, SACS, CCDC14, ST3GAL1, GRB2, CPAMD8, SMAD9, CXCL12, RASSF8, FAM178B, MCM4, CAB39, SHISA5, ODF2, CUL4A, CDC42SE2, EIF1AX, SUSD4, CSMD3, ABCA1, NUP205, ARHGAP21, SEPTIN3, EZR, PRMT5, MAPK15, PPIF, SPECC1L, GM2A, ST14, UBE2A, ECHDC2, DTL, STRAP, IFRD1, PPP1CC, CHMP3, ANKRD36C, FADS1, ACOX2, PIGU, E2F8, CCDC74B, API5, FGD6, BRIP1, GPM6B, DCAF12, ZDHHC9, TK1, RNPEP, NES, ING1, MAP3K9, TSPAN13, WDR1, CLCC1, CCND3, MTPN, PFN2, SPATA6L, SH3PXD2B, CPEB4, POLR3K, KPNA2, SFI1, KDM1A, FAM111B, IDI1, KPNA6, SRRD, CDC25A, PPIB, ZNF577, YBX1, ATG14, PLPBP, C4BPB, MARCKS, LRP8, CPLX2, PJA1, ACTB, PDZD11, PODNL1, GNB4, MOCS2, CCDC78, ILK, HJURP, MFN2, USP10, ZNF493, FARSB, ADAM32, DPYSL5, TRIM36, WDPCP, GABBR1, STARD10, CENATAC, B4GALNT2, THRB, WTIP, MCMBP, NUTM2G, SCAF8, ANKZF1, STMN3, MACIR, CYREN, JMY, CAPS, NAA50, MIPOL1, XPO7, CHRD, KIF20B, CYP4F12, TMEM123, PSMB7, RAB10, OBSCN, RPS6KA3, CYP4F8, RAB1B, ERP29, UNG, DBNDD2, SPAG5, GIPR, ACTL6A, DHCR7, TRMT9B, SF3B3, STRBP, CDK2AP1, SNX11, UPF2, GPN1, KYNU, CDK10, CNIH1, SLC25A40, E4F1, LRRC59, MANEAL, DEK, IL6R, NUP188, WDR90, IDUA, ADAMTSL3, GPD2, CCNL1, AGAP9, FSIP2, MYZAP, LYNX1, ADD1, SZT2, ANKRD30A, CELF1, RCC1, TKT, COQ3, POLE3, SULF2, POLR2E, PDZK1, PKD1, PARN, ZSCAN30, SDC3, MDK, EID2, PSD4, PTGDS, HNRNPF, ELL2, SPRING1, COX4I1, GNA11, GCN1, SAP18, USP5, NT5DC1, MYBL1, GTF2IRD2, ENPP1, YWHAQ, RSL1D1, TP53BP2, BRK1, NUB1, NKPD1, NLN, KIF11, CNN2, CSTF2T, TIMP1, HDGF, CUTA, RAP2B, BCAP31, TUBGCP6, LDLRAD4, SNAI1, RSRP1, RHOA, CAST, TIGD1, AMMECR1, C5orf22, NOTCH2, FAM81A, PEG3, CPT1B, SPDL1, CD81, MDH2, FNDC10, RRM2, SCD, FTO, STK39, ELOVL5, MAP4, DYNLRB1, MMGT1, PSMG4, DBNDD1, ZNF814, ARPC4, DIAPH3, SERINC3, MAL2, EXTL3, ERG28, SBNO1, ELOVL6, RITA1, NRBP2, MARCHF1, SYPL1, OMG, SLC1A4, ITGB8, RGS5, ABCC11, AKR1C3, FANCD2, RET, DNHD1, PAICS, KCNS3, WDHD1, SLC22A4, WWTR1, HMGB1, BARD1, PFN1, NAIP, NRBP1, OLA1, PFDN6, REEP3, PABPC1L, RASSF3, RAD23B, FCSK, SLC35F6, EI24, GSDMB, SEMA3B, MAN2C1, GRPEL2, SDHA, CALR, HSPD1, ATP5MC2, UBL3, BSG, PDPK1, NMT1, CUL3, ORC1, DHFR, C12orf43, HNRNPU, MAPK9, FKBP11, CRCP, NEB, CD9, ASPH, TRAF2, ATAD3C, CAMTA1, POLR1F, ITPK1, EIF5A, SERPINB6, TSG101, PTBP3, TIFA, PMEPA1, PAQR6, IDH3A, CERS2, DDX6, DNAJC7, DUSP3, TUBB, DLAT, CHDH, FN1, RAB5B, DAXX, TTLL3, MAPK6, RAB6A, PTPN11, AP3M1, PPP2R1A, ANKRD36, LASP1, H2AC16, PGGHG, CDK2, EMP2, SLC16A10, NCAPG2, ADRM1, CDV3, NUCKS1, CA2, ARCN1, MCCC2, KIAA0040, DYNLL1, ZNF281, ERGIC1, H4C5, EFTUD2, PHLDA1, CCNY, CHEK1, CCDC117, SNX10, BAG4, PTMA, GPR27, GNPNAT1, SLC2A1, CANX, ARL3, ADAMTS13, PEF1, HNRNPK, LSM6, B4GALNT4, ZWILCH, RFC1, TFAP2C, IP6K1, GTF2E1, SAE1, LFNG, ACTR1A, ADIPOR1, PTP4A2, EIF4H, MX2, PSMC4, MAPRE1, PHKG1, PILRB, SETD7, RTL6, PPME1, NUP43, FLOT2, TMEM208, TXNIP, ATAD3B, HADHA, CREB1, CERS6, TAGLN2, PRPSAP1, AP1G1, MCM10, FADS2, NEURL1B, KIF5C, GCLM, PRKAR1A, PAN2, SUPT16H, TMED8, GPRASP1, CRMP1, XRCC6, IRX5, SAR1B, RASSF1, SLC25A30, FBL, DCTPP1, EPS8, ARF3, HSPE1, TNPO3, RPL29, AKAP5, CYP3A5, SPRED1, ABCA7, CNTLN, KIFBP, NRM, SEL1L, ARHGAP19, CFAP44, ZNF484, THSD4, ETV4, CYB561, SLC35B2, UBE2R2, PCGF3, KRT18, EAF1, FRK, HMGCS1, KCNV1, FGFR3, NSF, ZNF431, MMUT, CCDC57, LLPH, TUBA1B, ZNF773, CSDE1, FAM20B, SDC4, CSNK1E, RMI2, HAPSTR1, AP1B1, RPL22, DHDDS, CARMIL1, UTP20, ELOC, CCM2, DDX23, POLR2J, TUBB4B, RACGAP1, PCSK4, GRK6, STAM, IL6ST, PRPS1, ABRAXAS2, SYNJ2BP, DENR, ATP13A3, CUL1, AK1, ESR1, ASTL, IVNS1ABP, LTB4R, PPP1R3B, LYN, FDFT1, ATL3, STAT2, FBXO32, LY6E, SKA2, SLC39A10, MAFG, CLK4, CEP164, GMPS, ELAVL1, JUNB, KREMEN1, GEMIN5, ZNF254, SGSM2, NPHP3, TMEM106A, TRIM24, FANCI, LPIN2, CATSPERG, ASB6, SNRPC, ATP6V1F, APCDD1, GOLGA6L9, WARS1, PTPA, CDKN1A, PIP4K2C, CAPRIN2, CEMIP2, MYO1D, RB1, PDXK, RNF152, KLRD1, LRIG1, FLNA, CUL2, LHFPL2, ZNF83, ATP5IF1, E2F2, LIN7C, SMAP1, C6orf141, RBM27, NPIPA1, UBE2Z, FUBP1, LAS1L, BMF, DAZAP2, BLVRA, AHCY, MIB2, LDLR, CALCOCO2, MCM3, TIMP3, UBE2L3, DHCR24, NRSN2, RFWD3, NPIPB3, EIF4E2, AKR1C1, ZNF724, CHRNA5, UBE2M, LRRC20, FAM156A, CDC6, CARD10, AKR1C2, ZNF442, ASAP2, ZBTB21, NAPA, LETM1, MSN, POLA1, DCLRE1B, MAP3K20, TCTA, UBR7, NDRG3, RNF187, XPO5, PNKD, FLOT1, RAD21, GOT2, SC5D, KIFC1, CFAP70, LYAR, CMTM4, GGCT, LTB4R2, TOP2A, DPYSL2, IRAK1, KDELR2, H2BC14, ERVW-1, GMNN, DDX24, CKS1B, IRF2BP2, RHPN1, C8orf33, SEH1L, LMAN2, SYAP1, MYDGF, ACAT2, CSRP1, MPZL1, TRAK2, GBA1, DTNA, TOMM40, SPAG7, RAB22A, MLF2, RBBP7, CHP1, CBX8, CRABP1, UBE2G1, ZC3HAV1, MGLL, PPT1, ZNF276, PHF19, PIP4K2A, MEGF6, BCAR3, CALU, ARPC1A, SLC1A5, PPP1CB, CKAP4, NALF2, ID3, TMEM33, JADE1, MSMO1, ADIPOR2, HMGB3, MRNIP, SRSF1, TFF1, DPH2, STIL, RANGAP1, GAB2, SRPK1, B3GALNT1, SLC9A7, KITLG, CRIM1, CUL9, POLA2, TCF19, ASF1B, NOXA1, PSMC3, SRSF2, L3MBTL1, PRKAR1B, CIP2A, TRAM1, DIP2B, TTN, TLNRD1, CANT1, SPRY4, LURAP1L, NUP50, AHCTF1, PNPLA7, TUBG1, HDLBP, VMAC, PRKAR2B, YWHAH, PAQR5, G3BP1, RAB14, ZFP91, ANKRD36B, HSPB8, GPD1L, WNT10B, PARVB, TFDP1, TPH2, TULP3, AKR1B15, SCUBE2, ANXA2, SEC31B, INSM1, PPP1R18, FBXO34, CYP51A1, SAMD11, ANXA5, CCNI, ADGRV1, LIMS1, MAK16, SEPTIN11, H2AC8, FHL2, SMOC2, PGR, TOGARAM2, PIK3R3, CA12, SKA1, CBX2, CLK1, PKM, DDX21, JAK1, PRODH, ATAD2, KIF5B, IMPDH1, ASPA, TRIP13, ERMP1, L3HYPDH, NUP62, ANLN, WDR5, TMC6, STAG3, CLBA1, RNF6, KCNE4, TBCE, SREK1IP1, DBI, NME4, NECTIN2, MEA1, STK33, TIMCC, IRGQ, DCST2, SPDYE1, H4C8, FZD1, GINS2, ZNF350, NUCB2, MTA2, TRIP6, COA7, DYNC1LI1, TMEM45A, RDX, GSTM2, KPNB1, FEN1, ALG3, SLC39A1, CYFIP1, IL4R, STAT1, ADAMTS15, TOPBP1, PEA15, SPPL2B, RBBP4, STT3A, LETMD1, UAP1L1, E2F1, LIG1, CLU, ZNF891, RP1, MCM7, RAD51C, VCL, MYO5B, BPNT2, ESYT1, VPS37C, MTM1, RPAP2, ATP6V0A1, GNL1, NF2, DHTKD1, SEPTIN9, CHMP1A, ENOSF1, HLA-C, DYNC1I2, LRRC8B, SNED1, IPO7, COPG1, UHMK1, LPGAT1, NPAP1, ASB1, CD63, GABARAP, GAPDH, ID2, SLC5A8, PDCD6IP, SNRPA, SUMO3, FOS, ACAD11, CEP85, NRAS, TCTN2, SKA3, MAZ, NPIPB5, ESRP1, CCR8, CSNK2A1, GAPVD1, CALM3, ALPK3, MAN1A1, CDS1, YTHDC2, KLHL42, EPRS1, SLC31A1, NTN1, CKB, NEIL1, EVA1C, LBR, TMX4, SH3BP4, CSAD, TRIP12, LMNB1, HACD4, HMGCR, DNASE1L2, EIF4G2, ZNF226, CBFB, IGFBP3, ZNF44, MCM6, RBM8A, LETM2, CEP95, KIF4A, VGF, EBP, TBC1D10C, HMGN2, WDR76, SERPINA10, PDS5A, POLD2, INTS11, CNN3, EME2, PIP4K2B, HYOU1, ABCG1, KIAA0930, CLIC4, ACLY, ASIC2, AP5Z1, OPTN, CCDC138, KCTD3, GTF3C5, COL7A1, NKTR, MCM5, TACO1, SPC25, RBP1, MAPK1, GNAI2, KLHDC10, PRKAR2A, DCTN2, S1PR3, FN3KRP, AK4, SMPD4, TFPI, VTA1, ADORA1, KATNAL1, MAGEE1, ATP6V1C1, ADCY1, SF3A3, DCAF6, ZDHHC11, RNF157, CNOT9, ZNF664, TXLNA, NAP1L4, SULT1B1, USP22, PTPN1, HLA-B, TSPOAP1, FKBP4, SMAD6, TUBA1A, TMEM109, TMA16, ZBTB7C, NDUFAF2, FAM228B, CSTF2, IMMT, CDCA7, CFL1, CLTC, TMEM164, ZNF655, PRSS53, OSBPL7, C14orf132, H2BC15, SPATA20, HSP90B1, COL27A1, TADA3, CCDC144A, FBXO15, PNPO, PAFAH1B1, MYO15B, RALB, OLFM1, ID1, FAM227A, UBE2C, HAT1, KIAA1328, KIFC2, BTF3, IFT22, SCRN1, MGAT5, RFC2, DISP3, SPTY2D1, RIOK1, FAXDC2, POLR1D, FKBP1A, KIF23, OGFOD1, RSU1, DNAI1, BCCIP, VOPP1, LAD1, CSNK2B, AIF1L, BRI3BP, ELOF1, PPM1A
Column: 41598_2020_68141_MOESM3_ESM.xlsx-significant-Supplementary_Table_S2
Caption: RNA genes in the two culture conditions (Fig. 5b, Supplementary Fig. S9a, Supplementary Tables **S2**)  Supplementary Table S2

Genes (1557): GATA3, ANKRD11, SERHL2, GGA2, LAMA5, PCDHA13, SLC25A45, CIART, DNAJC4, GADD45G, HSPA6, SRGAP1, SIK1, FCGR1A, SPIRE2, UBR4, MYH14, RFX1, PPM1J, FRA10AC1, SMPD1, WHAMM, ZNF580, ST6GALNAC4, ITGA10, PDZK1, ATRX, PROB1, PIP5K1C, DGKA, SESN3, TMT1A, KDM6B, PTP4A1, PKHD1L1, MT-ND6, EPHB6, NCKAP5L, GSDMB, ZNF217, MTURN, DLG4, MAPT, CCDC159, MAF, UGT2B17, MVP, TTLL3, SNED1, OXTR, ZKSCAN1, DGLUCY, SEZ6L2, LRP4, BLNK, DNAH7, HEBP1, STARD9, ELAPOR1, SRGAP3, TRAK1, IGF2R, TSHZ1, CPNE4, SNX2, SLC25A23, ACACB, LUC7L3, RPL28, TRIM66, ANKRD23, LPAR6, FBN1, PLEKHM1, CCDC89, NECTIN4, FBXO15, TSPAN11, TMEM210, GPT, RORA, SLC2A12, ZMYND10, KIAA1217, MAP1LC3B, PCDHGB2, TRANK1, RTL8A, LRP10, CLMN, CTSA, RBPMS, CBLN3, SLC40A1, PLEKHA6, CYP4F11, FAM20A, FCHSD1, NR2E3, B3GALT5, GDPD5, TCHH, RAB13, CD44, SPATA6L, LTB4R, PARP10, CLTCL1, LRP2, ARHGEF6, DUSP15, GOLGA8N, TPO, SRARP, NPIPB15, VEGFA, AMZ1, CHRNG, NR4A3, YY2, TAF15, GABARAPL1, CORO2A, TGFB1, CTF1, DRC3, EVL, CCDC180, WDR81, OLFML2A, SRMS, LXN, DENND1C, GPNMB, TXNIP, SP2, ZNF467, CCNL2, MSRB1, MEGF8, DUOX1, HS3ST5, HIF3A, CCDC200, VTCN1, MUC16, CA5B, DDX60, AMOT, LCN15, NIPBL, TRMT9B, MIDN, PBX1, ZNF862, TPPP3, ZSWIM8, MYD88, NUTM2D, EIF1, THAP8, OPLAH, ZNF671, FMO5, KCNRG, SHISA4, GDF7, RBM43, OAF, LASP1, RRAGD, VAT1, STAC3, ATP10B, S1PR3, PYGM, PTPRF, MT-ND4L, EBF4, PKD1, ASIC1, NUTM2G, PLPPR2, NAV1, DNASE1L2, TNXB, ZNF865, RGS2, SYTL4, ZFC3H1, BMF, ZC3H4, BMPR2, PHYKPL, BCORL1, APOL6, ELFN1, PCDHA4, AKR1B15, MT-ND2, ANKRD34A, SVIL, NDRG1, LRRK1, MAP2K7, EXD3, RAVER1, PCDH19, CRIP1, NBPF20, DMGDH, SUSD6, SMAD9, SEMA4G, STAG3, VASH1, SLIT1, DENND2A, NEB, ADGRD1, PAQR6, TLE3, CCDC144A, MTSS1, ZNF891, DPYD, MAFB, IGFL4, DLG5, EFEMP2, TBC1D17, PLEKHN1, BSN, MT-ND3, TGFBR3, TMEM8B, ACADSB, RBFOX3, NFATC1, HS3ST3A1, MARF1, TGFB3, ERO1B, SEMA4B, CASZ1, SPDYE11, CD109, CFAP69, ITIH2, CFAP107, CATSPER2, CACNA2D4, TMEM266, VILL, ARL17A, NEK8, SETD1B, GCSAML, BPIFB1, IGF2, KLHL24, RAI1, PCDHGA6, ENTPD2, KPNA7, TBC1D2, IFIT1, WHRN, AFF1, DLX4, SAMD14, TBX6, SLC26A2, TNRC18, ENTPD8, CFAP54, MKNK2, TCF7L1, SLC12A6, TBC1D3L, ATIC, CPT1B, MYO6, CNNM1, TRIM29, EPX, C2orf81, TMPRSS9, TACC2, MARK4, YJEFN3, DMTN, FOXO6, POLR2J3, ANO7, GJC1, AK8, DBP, PCDHGA2, SERPINF1, IL6R, RET, SDK1, SPTBN4, ZDHHC11, UNC5C, TFEB, SYBU, FBXL20, ANTXR1, SCAF4, MUC20, WDR88, FAXDC2, ICAM5, POU5F2, SLC1A2, CMYA5, KLF3, PPM1N, MAST3, CTDSP2, BICRAL, FHIT, HNF4G, CDON, RFX3, CYP4B1, CYSLTR1, TRPM5, SEC14L1, EGR1, PNRC1, C2CD4D, KIFC2, IGIP, FSIP2, TCP11L2, ATP2A3, SEMA6C, MICAL1, TESK2, VAMP1, TENM4, KNDC1, DYNC2I1, OTUD5, CEACAM1, AQP3, CPZ, ENO2, IRS2, EPHA3, ACE, RNF43, ZNF404, ZMAT1, PCDHGA5, ATP8B3, RHEX, CLDN15, FAM221A, ZSCAN30, SEPTIN5, ZFHX2, PLEKHA4, ECE1, SLC6A4, GAB2, SCNN1A, HLA-DMA, ZC3H6, NIPAL3, MCOLN1, SPOCD1, ZDHHC15, DLGAP4, ZNF385C, TRIM22, PPP1R3G, TLCD2, PI4KA, HPN, LPCAT4, PCDHB10, RSPH3, TPH1, FOXN1, LIPE, ABCC8, CD22, TNFSF10, PSCA, ITIH6, ABCC9, ERVW-1, DDIT4, CLN3, LMNTD2, PCMTD1, SLC35E2B, PTPRN2, CELF5, SPDYE15, VLDLR, HSF4, AMPD3, BRSK2, FASN, SHFL, PIK3IP1, ATP6V0C, ABCA7, KCND3, BNIPL, MMP24, TTC9, MYADM, ATP6V0A4, SLC34A3, NYNRIN, TSHZ2, TXK, RAB26, HECTD4, RAB11FIP1, CXCR4, TRRAP, MXD4, KCNAB3, FAM110A, SEMA3E, CELF3, PROS1, SPINK5, ENTREP3, POLM, EP400, PIM1, DYRK1B, TEX101, BICD1, EPG5, KMT2B, AHDC1, MT-CO1, H4C15, CA11, ZCCHC24, PCDHGA4, KIF26B, C6orf132, FAM222B, SWT1, NPIPB3, TMEM198, NOS1AP, SPTLC3, CITED2, TMEM91, PTPRCAP, NFATC4, PALM3, GGACT, ARHGAP39, NOXA1, RHOV, CAPN5, DLL4, SPDYE1, CSAD, ANKRD36B, CAPN9, C3, IFT140, PDK1, SSTR5, APOL4, GREB1, AGXT, ELF3, BNIP3L, RFTN1, PABPC1L, LENG8, SEC14L2, ZNF358, STK31, KCNK3, AMT, ATP9B, ITIH4, ACTMAP, LRP2BP, SYNRG, CKMT1B, ATXN1, PARP15, BDH2, TSPAN12, ERBB3, ZFAND3, GOLGA6L9, CDK5RAP3, APOD, ADAMTSL4, ZNF471, SLC23A1, SLC15A3, GBP4, NKPD1, BBC3, ZNF497, SPDYE2, INSIG2, INO80C, SPATA46, CES4A, GRB7, FYCO1, TRAPPC3L, C1QTNF6, GOLPH3L, DISC1, NOP53, CACNG8, SLC24A1, ZFYVE1, LRRC46, LAMA4, ADGRG2, HNRNPUL2, GDPD1, TMEM212, ASPA, SPEG, POTEC, TMPPE, FTCD, GRIA3, TSSK4, VIPR2, N4BP2L1, ENG, CCDC120, ABCC11, RALGAPA2, CREBRF, SOX5, MYT1, DDO, FUT2, FOSL2, SLC49A3, MED25, RAB3A, XKR9, GALNT5, CTSO, PPP1R3C, PCDHA11, PATE4, UBE2H, LAMA3, FAM228B, ESRRG, SH3BGRL2, VPS13C, ADCY4, FCRL5, SPATC1L, MRNIP, ATP8B1, SIDT2, TPP1, TPH2, SLC22A15, NPIPA3, P2RX2, PODNL1, KATNIP, SOX3, UBALD1, ITPKB, DOCK6, LTB4R2, SACK1E, DAPK1, NUPR1, PAK4, POLR3GL, CCNP, SAT2, KDM4B, B3GNT6, CAPS2, ZC3H3, ZNF169, C15orf62, FNDC11, CCDC30, HHAT, FAM178B, ASPHD1, LCAT, PNISR, STAT6, LRFN3, MT-ATP6, NCMAP, INHA, SERPINF2, MXD1, PCSK4, IGSF1, CPM, ORAI3, FRY, IL17REL, FCGR2B, ABCA9, KLF9, P2RX7, FMO4, GLB1L3, PHACTR4, FAM234B, AJM1, HPS1, PTAFR, FAM187A, ZNF516, KAT2B, SCNN1B, PPP1R3F, MZB1, CLDN3, FNBP4, JUP, MT-ATP8, PLIN5, RAB11B, KRT15, SYTL1, MAP2K5, ABCA2, PCSK1N, KDM7A, ZC3H13, BHLHE41, AGO4, KSR2, CBFA2T3, NUMA1, RBM47, CTSF, AMH, LRCH4, BCL9, RHBDL1, SLC2A14, ALDH2, FBLN1, THBS3, NATD1, PRICKLE4, TMEM145, PAQR5, JAK3, IRF9, ZBTB12, PRODH, AKR1C1, LPIN3, TP53INP2, KREMEN1, C1orf226, ZDHHC8, NSRP1, DSP, PHACTR3, PLCH2, FOXN3, ALDOC, IQCN, CSNK1D, RIN3, ATP2A1, WDTC1, SLC28A2, BOD1L1, HSD17B2, CTIF, RNF152, SLC12A7, ALS2CL, AKR1C3, NAA60, AVIL, ABCC1, PCDHB5, PPP1R15A, ITGA11, LRRC37A3, DEPTOR, TESPA1, RAB37, NNAT, SKI, NEURL1, SEMA3F, FGFR4, ZIC2, GRIK2, CHN2, TBC1D8B, POU2F3, SPAG4, ARMH1, ABHD2, FUS, CYP3A5, PRSS53, ADGRE5, SREBF2, PRRT2, CAMSAP3, PCDH12, EPB41L1, RNF39, GPER1, NPAS2, MYLK3, RUNDC3B, TEX14, VAMP5, OCEL1, BAHCC1, SFI1, YPEL3, MINK1, CRELD1, ATG9B, FOXO4, CLU, NR4A2, MAST4, POFUT4, ASTN2, ACCS, KDM3A, SARM1, GSG1, CACNA2D2, APOBR, TMEM86A, PGR, ZNF750, BRWD3, SPRY1, IZUMO1, SOCS2, DNAH2, PLXNA4, STPG3, MT-ND1, PFKFB3, DSCAM, BBS9, CDKN1C, PTPRD, AGER, MLXIPL, PILRB, SLC16A4, SULT1B1, YPEL2, RNF44, MIA3, PCDHA10, PLEC, TTC34, MZF1, MAMDC4, MAPK3, ST8SIA1, SPATA25, PARM1, MIMS2, CABIN1, STAT2, RAI2, DNAJC18, TCAF2, C20orf204, TMEM143, JMJD7-PLA2G4B, SMARCC2, SCX, RGS6, LDHD, ANO9, SNRNP200, STXBP1, CACNB2, LYPD3, TSNARE1, ARHGAP31, EPPK1, NOX5, RSRP1, CELSR1, TMCC3, MUC2, C1orf116, OAS1, C16orf46, PPP1R3B, CROCC, NPAS1, WIPF1, SIM2, TTC21A, SNX33, GNAO1, RABL2A, SLC4A3, HSD17B1, FAM117B, NHSL2, TNFRSF19, UCP2, FGF18, WDR19, LBHD1, TNNT2, TCF7, MAP1LC3B2, GLCCI1, FAM229A, PCDHGB1, GLMP, ZBTB7A, NXPH3, DNAAF19, MMP24OS, BOC, CPEB3, SPACA6, FLNB, TMC2, COBL, IFITM2, MAPRE3, GARIN1A, COL21A1, SYTL3, BCOR, DPYSL4, KAZALD1, ATP6V1B1, CCDC82, TMC8, ATP6V1C2, IL17RC, ABRAXAS1, MINDY1, FOSB, ABCB4, PNPLA2, RAB39A, MMEL1, TSPYL2, EPB41L4A, XAB2, ZNF439, CMBL, SLC10A1, SYT15, CFAP184, PALM2AKAP2, PINLYP, DIPK1B, DTX2, MARCHF8, KAT6B, ADAMTS13, TNFSF13, ENO1, TIPE3, FRK, SLC9A3, PNPLA7, RTN2, WIPI1, CGNL1, PLEKHG5, COL1A1, COL7A1, SERPINA5, TECPR1, USP20, FBXO44, EXOC3L1, PABPC1, TENT5C, CBLB, TNS2, ANKRD35, ACVR1C, CTSK, SLC24A3, FAM227A, EDEM1, FAT2, SPDYE3, OPHN1, PER1, DNAH1, PALMD, DLL1, HMGCS2, GOLGB1, EML6, SZT2, ZNF556, NPDC1, OSGIN1, KLF8, NR3C2, ENO3, EIF5B, TTYH1, SH3RF2, TAFA2, OSBPL7, MYH11, RAB30, WWTR1, WDR31, CCDC136, SCARF2, TMEM236, SRCIN1, AKR7L, CRACR2B, TBC1D10C, ACBD4, CBX7, ZNF470, RNASE4, CPAMD8, ATP11A, RSKR, NCR3LG1, CD37, LRP1, EDA, BICRA, CFAP70, NIBAN1, ASIC4, DNAH6, CC2D1A, SLC5A5, SIGLEC15, PECAM1, HSH2D, MMAA, SCAMP4, PDE2A, SYNGAP1, ATF6B, PCDHB11, MOSPD3, ATOSA, SPDYE9, PCDHGB3, CRTC2, BAG1, BBS1, OR8G5, RNASE10, KLRD1, CREBBP, C2orf92, OR2A7, PCDHGA11, SELENOP, SMPD3, NR4A1, FAM161B, SCRG1, NCOR2, RAET1E, SORBS3, LARGE1, MUC5B, MEGF11, RHBG, CES3, NR1D1, SDR39U1, ACAD10, PPDPF, CCDC17, KLK11, PLAT, KLF4, GPR146, CCDC183, CYP46A1, SLC6A17, NOS3, MNT, KCNE4, TMEM63A, SLC2A10, BCL3, IGFBP5, CEP126, RREB1, TIMP3, PODXL, SMOC2, SHC2, PDE4C, DNM1, IL17RD, KLF7, MYO15B, WNT11, GBP2, SCN3B, WDFY2, CALCOCO1, TTC31, CEACAM5, SNX8, ALG1L2, GOLGA8A, LHX6, BCAS1, PPIAL4G, TH, LBX2, TIMP2, NPAP1, CFB, ZBTB20, PCDHB15, PRRT1, ZIC4, POTEJ, ARID4A, NEIL1, ADM, MYO16, GOLGA8B, CCDC92, CFAP251, FBRSL1, RGS11, MYRF, AP2B1, ANO8, SCNN1G, SMARCAL1, PTPN22, DRAXIN, PIP5KL1, C4B, FRAT1, KCNH6, ZNF414, FER1L6, TRAPPC1, TRIM73, REEP4, SCART1, TSPAN1, TRIM52, CCDC146, STK33, LASP1NB, ZNF843, HDAC5, APBB3, RASGRP3, PLCL1, CRAT, HMOX1, SLC52A3, WNK4, ERVH48-1, MYH7B, CCDC125, PPARA, PDK4, MMRN2, LRTM2, MPV17L, ZNF628, TOB1, FBXO32, EPHA6, HDAC10, SLC16A8, SLC6A9, ACAP1, CEMIP, FA2H, RENBP, RHD, PDPR, GDF15, RNF103, ASIC3, PLGLB1, KCNT1, CIRSR, CUX1, MROH1, NKAIN3, DAB2, YPEL1, ASTL, ZNF132, CACNA1D, SF3A2, C20orf203, LIX1L, MST1R, CDK18, ATOSB, SPDYE8, MEGF6, MMP25, ANP32B, AZGP1, GLI4, GJA1, RAP1A, NOD2, ZFHX3, LMO2, AFF3, ZSWIM6, PIK3R2, GOLGA8R, WFDC1, RGPD2, JAM2, SLC67A1, EMP3, MYO15A, HYPK, DMAP1, B3GNT8, MAP3K12, FOXP2, CELSR2, CABP4, SPN, LRFN2, PBXIP1, SELENBP1, AIFM3, FMN1, RPS6KA2, SOX9, HCN3, ST3GAL4, C3orf62, ELF5, DPY19L2, DLEC1, SRRM2, SERPINA1, DNAAF11, ZNF296, ZSWIM9, ACP5, TAF1C, ZC3H11D, KCNJ11, MT-CO3, FRMD4A, GGT7, COL6A1, PRSS8, GIPR, C9orf50, NUCB2, FHAD1, WDFY4, SERINC2, ABTB1, LOX, ATG2A, BCL2L11, ADAT3, MX2, THEM5, PDZD2, DCLK1, SMTNL2, ARSA, RUNDC3A, COL10A1, ATP7A, EPOR, NAV2, TP53INP1, GOLM1, FBXL8, BHLHE40, PPP1R13L, CAMTA2, SLC7A8, PTPN7, FOS, GPR37L1, MNMIP1, PCOLCE, KCP, KCNAB2, SLC14A2, TPCN1, SP110, BNIP3, HPX, OAS2, EGFL8, CHERP, MAML3, NBR1, GYS1, SMDT1, TRAF1, TPM2, ANKZF1, PITPNM2, PPP1R3E, VPS13B, SEZ6, CA5A, ZMIZ2, GP2, NRBP2, WDR93, ATP8A1, TMC4, PLA2G6, KCNG4, SLC16A13, IGF1R, CHRM1, MBD6, CERS4, METTL27, KIAA1549, TCF4, ARHGAP33, RAB6C, BICDL2, SH3BP5, ARHGAP24, SHANK2, AP3B2, GSE1, DIP2A, PCLO, HK2, RASA4, AHNAK, MORN3, ATP2B4, UBE2B, SOX13, NICN1, CNOT12, FCGRT, MBTD1, LRRC56, LTBP2, KCNB1, POLL, MAOB, KLF2, CAPN12, PCDHGA1, CYP4F8, PON3, HSPB1, TNFRSF25, BDKRB2, AMOTL1, BKGD, ZNF703, ZC4H2, ACSS1, ADAMTS9, ZNF677, OBSCN, FIBCD1, CCR4, OASL, PRAF2, SEC14L5, FBXL16, MFGE8, PCDHGA10, ASB14, POLR2J2, ISG20, THSD4, PLXNA3, SYVN1, DNAAF1, MAP1A, WASF2, TRIM56, GOLGA6L10, CD160, MAGI1, JAG1, TMEM120B, RORC, UBAP1L, GRN, NAALADL2, CHST1, KCNMB3, CDK11A, DEPP1, IL16, CHD2, CYB5R2, DISP3, NPC1L1, TP53I11, CYP2W1, MST1, CKB, CARNS1, GNMT, CLYBL, PCED1B, CLK2, PDE6A, GIGYF1, SYNDIG1, SLC27A1, SPDEF, PPFIA4, POTEF, RNF183, MB, CCDC191, CCDC154, CLCN6, DNHD1, CASKIN1, CREB3L1, CACNB4, BTN3A3, CBFA2T2, ULK1, BRI3, PLIN4, BAZ2A, SNAP25, IDUA, PRKCD, TACSTD2, ABCD1, HACD4, SH3PXD2A, PTMS, PCDHGB6, RAP1GAP, TMEM45A, NPIPB5, COL6A2, POU5F1B, CAPS, SPDYE5, ZNF662, IGSF5, TMEM80, ZER1, CYBRD1, ANG, CATSPERG, ADCY1, C17orf100, ANGPT2, ADHFE1, SPDYE16, COL5A3, PLXNB3, STEAP2, TAPBP, MIB2, TYMP, TFR2, MEF2D, ANKHD1-EIF4EBP3, ZRSR2, ANGPTL4, BRD3, C9orf152, R3HDM2, TTBK1, RASA4B, PLD1, LMTK3, SRPK3, TMEM94, SH2B1, PTK2B, CRTC1, MAPK13, JHY, ACKR2, PCDHB9, ZFP36, CEP250, PPARGC1A, SECTM1, LTBP4, AK4, MOB3A, RSPH1, PDZD7, MAOA, MAPK8IP3, TESK1, MT-CYB, HES1, TAS1R3, SEC31B, LCN12, TEP1, CNOT3, CLTRN, MAB21L3, FOXA1, PTPN18, NTSR1, LY6H, ELMO1, DIRAS2, ADAMTSL3, SLC43A1, SFXN3, PLCD1, DDX60L, HHIPL2, EFNA3, MAPK15, DOC2A, B4GALT1, FCGBP, ZHX2, CDHR5, RADIL, CLASRP, PHF21A, SEPTIN14, GSN, WBP2, GSTM2, NLRC3, RAB3D, MT-ND4, MT-CO2, PFKFB4, CAPN8, POTEI, CENATAC, CNKSR1, LINGO1, ANKRD37, CAMK2B, CTBS, SPEF2, WNT9A, WIPF2, PGGHG, CPLX1, PCDHGB5, SYCP3, SAMD12, ESPN, PLAAT3, NEK5, IL11RA, AGBL2, RGS22, TMEM44, CYP4F12, VWA7, LAT, UGT2B15, MUC5AC, CCDC39, IFI6, STX16, GPR173, SEC16A, UPF3B, UPK2, BTG2, CMIP, HIVEP3, FOXP1, LRRFIP1, EFNB3, CCNG2, PCBP1, PTPRH, ANKRD18A, BTBD18, COL11A2, RAB24, BCAM, SLC37A2, PROCA1, BAIAP3, MT1F, MT-ND5, GP1BB, ANXA13, SASH1, IGFBP4, TRIM46, ADAM8, CHD6, RNF208, ADGRB1, KLK10, FAIM2, RTL5, NTRK3, GSDMD, SNX29, PYROXD2, PDCD4, PLEKHG4, RAB4B, SLC38A7, UPK3BL1, SLC4A5, ECHDC2, PCNT
Column: 41598_2020_68141_MOESM5_ESM.xlsx-up-Supplementary_Table_S4
Caption: Supplementary Table S4

Paper: PMC7359337 (part 2 of 3)
